Paper: PMC8447999
Source: Rummagene, which extracts columns of genes from supplementary tables. Genes are given as human symbols even where the study used another organism, and not in the table's order.

Column: medi-100-e26643-s003.docx-0-Gene_names
Caption: Supplemental Digital Content
Genes (40): ATF3, BDNF, C2, C3, C4A, C5, C7, CASP6, CD68, CD8A, CFH, COMT, CSF1, CXCL13, CXCL8, GAD1, GCA, GDNF, GLA, IFNG, IL1B, IL6, IL6R, JUN, MAPK1, MUSK, NGF, NOS3, NTRK1, NTRK2, PLA2G2A, PLAT, PSMD1, PTGS2, TBX1, TNF, TNFRSF1B, TTR, VEGFA, VIM

Column: medi-100-e26643-s005.docx-0-Name
Caption: Supplemental Digital Content
Genes (51): AKT1, ATF3, BIRC3, CHUK, CXCL8, FLT1, FOS, FOXO3, GSK3B, IFNG, IKBKB, IKBKG, IL1B, IL6, IL6R, JUN, JUNB, JUND, KDR, MAP2K6, MAP3K7, MAPK1, MAPK8, MAPK9, MTOR, NFKBIA, NOS3, NRP2, PDPK1, PEA15, PGF, PLAT, PLAU, PPP2CA, PTGS2, RIPK1, RPS6KA1, SERPINE1, TAB1, TAB2, TLR3, TNF, TNFRSF1A, TNFRSF1B, TRADD, TRAF2, TRAF6, UBC, VEGFA, VEGFB, VEGFC

Column: medi-100-e26643-s002.docx-0-Abbreviation
Caption: Supplemental Digital Content
Genes (256): ABAT, ABCC1, ABCG2, ACACA, ACHE, ACP3, ADCY2, ADH1B, ADH1C, ADIPOQ, ADRA1A, ADRA1B, ADRA1D, ADRA2A, ADRA2B, ADRA2C, ADRB1, ADRB2, AHR, AHSA1, AKR1B1, AKR1C1, AKR1C3, AKT1, ALOX5, APOB, APP, AR, ATP5F1B, BAD, BAX, BCL2, BCL2L1, BIRC5, CA2, CASP3, CASP7, CASP8, CASP9, CAT, CAV1, CCL2, CCNA2, CCNB1, CCND1, CD14, CD40LG, CDK1, CDK2, CDK4, CDKN1A, CES1, CHEK1, CHEK2, CHRM1, CHRM2, CHRM3, CHRM4, CHRM5, CHRNA2, CHUK, CLDN4, COL1A1, COL3A1, CRP, CTRB1, CTSD, CXCL10, CXCL11, CXCL2, CXCL8, CYP19A1, CYP1A1, CYP1A2, CYP1B1, CYP3A4, DCAF5, DIO1, DPP4, DRD1, DRD2, DRD5, DUOX2, E2F1, E2F2, EGF, EGFR, EIF6, ELK1, ERBB2, ERBB3, ESR1, ESR2, F10, F3, F7, FASN, FOS, GABRA1, GABRA2, GABRA3, GABRA5, GABRA6, GJA1, GOT1, GRIA2, GSK3B, GSR, GSTM1, GSTM2, GSTP1, HAS2, HIF1A, HK2, HMGCR, HMOX1, HRH1, HSD3B1, HSD3B2, HSF1, HSPA5, HSPB1, HTR1A, HTR1B, HTR2A, HTR2C, HTR3A, ICAM1, IFNG, IGF2, IGFBP3, IKBKB, IL10, IL1A, IL1B, IL2, IL4, IL6, INSR, IRF1, JUN, KCNH2, KCNMA1, KDR, LBP, LDLR, LTA4H, LYZ, MAOA, MAOB, MAP2, MAPK1, MAPK14, MAPK3, MAPK8, MCL1, MDM2, MET, MGAM, MMP1, MMP13, MMP2, MMP3, MMP8, MMP9, MPO, MT-ND6, MTTP, MYC, NCF1, NCOA1, NCOA2, NFE2L2, NFKBIA, NKX3-1, NOS2, NOS3, NPEPPS, NQO1, NR1I2, NR1I3, NR3C1, NR3C2, NUF2, ODC1, OLR1, OPRD1, OPRK1, OPRM1, PARP1, PCNA, PCOLCE, PDE3A, PGR, PIK3CG, PKIA, PLAT, PLAU, PLB1, PON1, POR, PPARA, PPARD, PPARG, PPP3CA, PRKCA, PRKCB, PRKCD, PRKCE, PRSS1, PSMD3, PTEN, PTGER3, PTGES, PTGES2, PTGS1, PTGS2, PYGM, RAF1, RASA1, RASSF1, RB1, RELA, RUNX1T1, RUNX2, RXRA, RXRB, RXRG, SCN5A, SELE, SERPINE1, SIRT1, SLC2A4, SLC6A2, SLC6A3, SLC6A4, SLPI, SOAT1, SOAT2, SOD1, SPP1, SREBF1, STAT1, SULT1E1, TGFB1, THBD, TNF, TOP1, TOP2A, TP53, TYR, UGT1A1, VCAM1, VEGFA, XDH, XIAP
